Gene lists read by software from the paper's tables and supplementary files (Rummagene). Names were converted to human gene symbols, whatever the organism studied; row order is not kept.

Genes (30): CDH16 CDH7 FAT4 PCDH10 PCDH17 PCDH20 PCDH9 PCDHA1 PCDHA2 PCDHA3 PCDHB11 PCDHB13 PCDHB15 PCDHB16 PCDHB3 PCDHB5 PCDHB6 PCDHB8 PCDHGA1 PCDHGA10 PCDHGA11 PCDHGA12 PCDHGA2 PCDHGA3 PCDHGB4 PCDHGB5 PCDHGB7 RET ROBO1 TENM3
Column: 41416_2022_1839_MOESM1_ESM.docx-3-GO_0007156
Caption: Organoids were initiated and cultured from three CCA patients (Supplementary Table **S1**)  Supplementary Materials

Genes (42): ADGRB1 AMBP ANOS1 BCAM CASS4 CD72 CDH16 CERCAM CHST10 CLDN10 CNTN1 CNTN3 COL16A1 CTNNA3 EDIL3 EPHA3 FBLN7 IL32 ITGA5 ITGA9 ITGB2 MMRN1 MPDZ MYBPC1 NID2 NLGN1 PCDH10 PCDH17 PCDHA1 PCDHA2 PCDHA3 PCDHB11 PCDHB15 PCDHB3 PCDHB6 PCDHGB4 PTK7 ROBO1 SPACA4 SRPX TGFB1I1 THBS4
Column: 41416_2022_1839_MOESM1_ESM.docx-3-GO_0007155
Caption: Organoids were initiated and cultured from three CCA patients (Supplementary Table **S1**)  Supplementary Materials

Genes (9): CDH16 NLGN1 PCDHB11 PCDHB13 PCDHB16 PCDHB3 PCDHB5 PCDHB6 PCDHGB4
Column: 41416_2022_1839_MOESM1_ESM.docx-3-GO_0016339
Caption: Organoids were initiated and cultured from three CCA patients (Supplementary Table **S1**)  Supplementary Materials

Paper: PMC9381772
